Paper: PMC8650136
Source: Rummagene, which extracts columns of genes from supplementary tables. Genes are given as human symbols even where the study used another organism, and not in the table's order.

Column: DataSheet1.xlsx-Table_S5-Table_S5_Summary_of_13_gene_in_compete_mitogenomes_of_3_ancent_sample_from_China
Caption: Click here for additional data file
Genes (13): MT-ATP6 MT-ATP8 MT-CO1 MT-CO2 MT-CO3 MT-CYB MT-ND1 MT-ND2 MT-ND3 MT-ND4 MT-ND4L MT-ND5 MT-ND6
